Paper: PMC9527133
Gene lists read by software from the paper's tables and supplementary files (Rummagene). Names were converted to human gene symbols, whatever the organism studied; row order is not kept.

Column: 11357_2022_666_MOESM1_ESM.xlsx-Table_S1-Unnamed_0
Caption: implicated in hematological malignancies, including the complete coding sequences of 10 of them (Table **S1**)  Supplementary file1 (XLSX 39 KB)
Genes (30): ABL1, ASXL1, BRAF, CALR, CBL, CEBPA, CSF3R, DNMT3A, ETV6, EZH2, FLT3, HRAS, IDH1, IDH2, JAK2, KIT, KRAS, MPL, NPM1, NRAS, PTPN11, RUNX1, SETBP1, SF3B1, SRSF2, TET2, TP53, U2AF1, WT1, ZRSR2

Column: 11357_2022_666_MOESM1_ESM.xlsx-Table_S2-Gene
Caption: implicated in hematological malignancies, including the complete coding sequences of 10 of them (Table **S1**)  Supplementary file1 (XLSX 39 KB)
Genes (19): ASXL1, BRAF, CALR, CBL, CEBPA, CSF3R, DNMT3A, ETV6, EZH2, IDH1, IDH2, JAK2, PTPN11, RUNX1, SF3B1, SRSF2, TET2, TP53, ZRSR2
